Gene lists read by software from the paper's tables and supplementary files (Rummagene). Names were converted to human gene symbols, whatever the organism studied; row order is not kept.

Genes (5): CD163, PTGER3, MRC1, MARCO, CD80
Column: ijms-25-10722.nxml-Table_2-Unnamed_0

Paper: PMC11477279
